Paper: PMC8645701
Gene lists read by software from the paper's tables and supplementary files (Rummagene). Names were converted to human gene symbols, whatever the organism studied; row order is not kept.

Column: CAS-112-4909-s005.xlsx-Supplementary_Table_S4-Unnamed_2
Caption: University (Approval No. [2021]121). The patient characteristics regarding the samples are provided in Table **S1**  Tables S1‐S4  Click here for additional data file
Genes (67): UBA1, TUBB, RUVBL1, COPB1, GARS1, NME1-NME2, EEF1D, CDC37, PSMB5, PRPF19, EHD1, PSMA3, H3-3B, RPL26, ATP5PO, HSD17B12, GAR1, PRIM1, GOT1, THRAP3, JUP, PDCD6IP, U2AF2, CANX, NAP1L4, STT3A, ARF4, PSMD13, ALYREF, RPS25, RPL28, NONO, ETF1, SRRT, CALR, HADHB, PRDX1, CDK2, RPL3, PSMA1, TAGLN2, MTHFD2, ANP32B, PARK7, ATP1A1, RPL13, PMPCB, SPOUT1, EIF3CL, GPI, MAPRE1, SLC25A1, RPL27A, SERBP1, TUBB4A, VCP, PDLIM1, FBL, PABPC1, EIF3F, RARS1, IGF2BP1, EMD, ATP2A2, SRSF1, CKB, RPL7A
